Paper: PMC6114873
Source: Rummagene, which extracts columns of genes from supplementary tables. Genes are given as human symbols even where the study used another organism, and not in the table's order.

Column: 12967_2018_1616_MOESM8_ESM.docx-0-Glycans
Caption: Among the 23 GPs, 9 GPs (GP1, GP4, GP5, GP6, GP11, GP14, GP1**8**)  Additional file 8: Table S6. The dimension reduction of significant glycans by LASSO method
Genes (5): CD36, GP5, GP6, GTPBP1, S100A10
